Source: Rummagene, which extracts columns of genes from supplementary tables. Genes are given as human symbols even where the study used another organism, and not in the table's order.

Genes (19): DOCK8, RNF19A, OFD1, GBP2, CXorf38, CLEC2D, TNFRSF14, TMEM229B, ECHDC2, CARD8, TRIM38, OAS1, GSDMB, ANAPC4, ALPK1, PCED1B, APOL2, CD96, PSMB10
Column: JIR2021-3236384.nxml--Gene
Caption: the correlation between the comprehensive expression levels of the five genes and patients' outcomes (**Table 2**)  Variables in the equationGSDMBCLEC2DAPOL2TNFRSF14GBP2

Genes (5): GBP2, TNFRSF14, GSDMB, APOL2, CLEC2D
Column: JIR2021-3236384.nxml--Unnamed_0
Caption: the correlation between the comprehensive expression levels of the five genes and patients' outcomes (**Table 2**)  Variables in the equationGSDMBCLEC2DAPOL2TNFRSF14GBP2

Paper: PMC8545590
